Paper: PMC5654977
Gene lists read by software from the paper's tables and supplementary files (Rummagene). Names were converted to human gene symbols, whatever the organism studied; row order is not kept.

Column: 41467_2017_993_MOESM6_ESM.xlsx-Detected_Mutations_txt-Gene
Caption: A capture oligonucleotide strategy was designed to target **1**  Supplementary Data 1
Genes (118): ADAMTS2, ADAMTSL4, AHNAK2, ARAF, ARAP3, ARHGAP12, ARHGEF11, ARHGEF7, ATAD3A, ATN1, ATP7B, BABAM2, BAZ2A, BMP1, C1S, C2CD3, C7, CDK18, CHD4, CHUK, COBL, COL17A1, COL4A1, COL4A2, COL4A5, COL5A1, CRMP1, DAB2IP, DHX8, DLG5, DMD, DPP10, DYSF, EIF4ENIF1, FANCE, FAT1, FOXN1, GPR139, GTSE1, GXYLT1, HERC2, HRAS, INPP5D, ITIH2, JAG2, KCNT2, KDM6B, KIT, KMT2B, KMT2C, KNSTRN, KRT14, KSR1, LAD1, MAP2K1, MED12, MED23, MED25, MFSD2A, MLPH, MROH2B, MUCL3, MYO1C, NOC4L, NOTCH1, NOTCH2, NOTCH3, NPAP1, OR5M3, PAXIP1, PCDHB2, PCDHB3, PCDHGB3, PHLDB2, PLCG2, PLXNB3, POLE, POM121L12, PPP1R3A, PTCH1, RAI1, RBM15, RECK, RECQL4, RNF31, SEC16A, SF3B2, SIPA1L3, SLC5A1, SOS2, SPEG, SPEN, STEAP4, STK36, SULT1C3, SUSD1, SVIL, TCOF1, TMEM132D, TMEM217, TNC, TNRC6A, TP53, TP53BP1, TRIO, TTC31, UBE2O, UBE4B, UGT2B10, UNC13B, USP8, VIRMA, VPS13C, VPS18, XDH, ZC3H18, ZNF608, ZNF746
